Paper: PMC3885406
Source: Rummagene, which extracts columns of genes from supplementary tables. Genes are given as human symbols even where the study used another organism, and not in the table's order.

Column: pone.0082699.s008.xlsx-Sheet1-Gene
Caption: 490 SNVs in 447 genes predicted to affect 707 interactions with 344 miRNAs (see **File S4**)  Candidates from miRNA analysis. Excel table listing 490 SNVs in 447 genes predicted to affect target sites of 344 miRNAs, with indication of cancer-association genes and lung cancer-associated miRNAs.(XLSX)  Click here for additional data file
Genes (443): AAGAB, AAR2, ABCA3, ABCF2, ACTR3, ADD1, ADNP2, AEN, AHSA1, AKAP11, ALKBH1, AMD1, AMMECR1L, ANAPC16, ANKFY1, ANKRD9, ANP32A, AP1S1, AP1S3, APH1A, ARGLU1, ARHGEF12, ARL5B, ARL6IP5, ARMC1, ARPP19, ARRB1, ASF1A, ASH1L, ASNSD1, ATF7, ATG101, ATG13, ATMIN, ATOX1, ATP1B3, ATP2B4, ATP5IF1, ATP6V0C, ATP6V1A, ATP6V1C2, B4GALT5, BCAS2, BCL2L11, BCL2L13, BCL7A, BHLHE40, BPNT2, C18orf32, C19orf25, C5orf15, CAB39, CALM1, CALM2, CALM3, CALR, CALU, CASP3, CAST, CBFA2T2, CBX1, CBX5, CCDC12, CCDC152, CCDC82, CCDC86, CCND2, CCT2, CCT5, CD164, CD302, CDC123, CDH5, CELF1, CEP68, CERS6, CGGBP1, CGNL1, CHCHD10, CHD4, CIDEB, CKLF, CKLF-CMTM1, CLIC4, CNOT6, COX14, CPSF2, CPSF6, CREBL2, CRIM1, CRKL, CRY2, CRYL1, CSDE1, CSNK1A1, CSNK2B, CTSS, CYB5B, DCTN4, DCUN1D5, DDIT4, DHCR24, DIP2B, DNAJB5, DOCK1, DOCK9, DOLPP1, E2F3, EAF1, EED, EEF1A1, EEFSEC, EEIG1, EIF3G, EIF4EBP2, EIF4G2, EIF5, ENAH, EP400, EPB41L1, ERGIC3, ETV6, EXOC5, FADS1, FAM241A, FAM53C, FBP1, FBXO3, FBXO9, FHIP2B, FNIP2, FOXK2, FOXN2, FRS2, FSTL1, FTO, G3BP1, GART, GCLM, GET4, GFPT1, GLCCI1, GLRX, GNAQ, GNB4, GNPNAT1, GOLPH3L, GOLT1B, GPATCH4, GPN3, GPR137, GPSM2, GRAMD4, GRB10, GSE1, GSPT1, GUCD1, H2AX, H2AZ2, H6PD, HDDC3, HIPK1, HIPK2, HLA-DPA1, HNRNPA0, HNRNPA2B1, HNRNPC, HOOK1, HOXB2, HPS3, HPS6, HS2ST1, HSPA1B, HSPA8, IDH3A, IFI35, IGFBP5, INSIG1, IPMK, IPO8, IRAK4, IRS2, ISG20L2, ISY1, JAK1, JDP2, KCTD10, KCTD12, KIAA0232, KIAA0930, KIF1C, KIF3B, KLF10, KLHL21, KLHL23, KNOP1, KPNA2, KPNA6, KRAS, KREMEN1, LAPTM4B, LARP4B, LBR, LLGL2, LMAN1, LMNB2, LMO4, LPGAT1, LPIN2, LRCH1, LY75-CD302, MANSC1, MAP2, MARCHF8, MBNL1, MED13, MED13L, MED16, MED31, MEGF8, MFAP1, MFGE8, MINPP1, MLX, MRPL19, MRPL3, MRPL32, MRPL35, MRPL4, MRPS10, MTF2, MTMR10, MTUS1, MXD1, MXI1, MYADM, MYO10, NAPEPLD, NCK2, NDUFB7, NEDD9, NEMP1, NFIB, NHLRC3, NISCH, NOP10, NR1D2, NRARP, NUDT15, NUP50, OLA1, OSMR, P4HA1, PAICS, PANX1, PBX1, PCBP2, PCMTD1, PDAP1, PDLIM1, PDPK1, PHC2, PHC3, PHOSPHO2-KLHL23, PIGK, PIP4K2B, PIP5K1A, PISD, POGZ, PPA1, PPA2, PPP1CC, PPP1R18, PPP3R1, PRCP, PRKAB2, PRKRIP1, PRNP, PROSER1, PSMA4, PSMB2, PSMC2, PTPN1, PTPRJ, PUM2, PURA, PURB, QSER1, RAB22A, RAB29, RAB31, RAB3D, RAB4A, RAB5B, RAB7A, RAB8A, RAD21, RAP1A, RAPGEF1, RBM33, RBM38, RBM42, RBPMS, RCBTB1, REXO4, RFWD3, RGS16, RHEB, RHOBTB2, RIMOC1, RMND5A, RND3, RNF11, RNF6, RPL30, RPL31, RPL32, RPL35A, RPL5, RPLP2, RPS12, RPS14, RPS15A, RPUSD3, RSAD1, RSL24D1, RTL6, RTN3, RTN4, S1PR3, SAMD4B, SBNO1, SCO2, SDC4, SEC61A1, SEC61B, SECISBP2L, SEL1L, SELENOT, SESN2, SETD5, SETD7, SF3A1, SF3A3, SFPQ, SH3BP4, SHARPIN, SIN3B, SLBP, SLC15A4, SLC17A5, SLC20A1, SLC30A6, SLC35E1, SLC39A1, SLC39A6, SLC48A1, SLC49A4, SLC71A1, SLC7A2, SLC7A8, SLU7, SMAD5, SMNDC1, SNAP29, SNF8, SNX21, SNX3, SOX4, SPCS1, SPCS3, SPINT1, SPSB1, SPSB3, SREK1IP1, SRM, SRRM2, SRXN1, SSR1, ST3GAL1, STARD7, STK35, STK4, SUDS3, SUMF1, SUPT16H, SURF6, SUZ12, SYNJ2BP, TADA2B, TBC1D5, TBPL1, TENT5C, TFPI, THG1L, TIMM13, TIPRL, TM9SF1, TMED7, TMEM106B, TMEM120B, TMEM170A, TMEM184B, TMEM263, TMUB1, TMUB2, TNFRSF19, TNFRSF21, TNKS, TNKS2, TNS3, TOB2, TOMM20, TOR1AIP2, TP53INP1, TPD52L2, TPRA1, TRAPPC6B, TRIB1, TRIM26, TRIM65, TRIP10, TRIP6, TSPAN14, TUBB, TXLNA, TXNIP, UBE2K, UBXN4, URI1, USO1, VAMP3, WASF2, YKT6, YTHDC1, ZBTB6, ZBTB9, ZDHHC5, ZNF12, ZNF644, ZNF664, ZNRF2, ZRANB1

Column: pone.0082699.s006.xlsx-Sheet1-Gene
Caption: (Table 1), and the other 83 as medium-confidence (either dmax or rmin p-value<0.1) (see **File S2**)  Medium-confidence candidates from RNAsnp analysis. Subset of File S1, lists 83 SNVs in cancer-associated genes with either dmax or rmin p-value<0.1 (but not both <0.05).(XLSX)  Click here for additional data file
Genes (76): A2M, ABL2, ACOX1, ADAMTS1, ARHGEF12, BCL2L13, BECN1, BNIP3L, CAB39, CALM1, CBX5, CCND2, CCND3, CDC42, CIC, CITED2, COP1, CREB1, CREB3L1, CSNK1A1, CTNNB1, CTNNBIP1, CTSB, CUX1, DAPK1, DDX5, DIAPH1, DNAJB2, DNM2, DNMT3A, DUSP14, DUSP6, DVL1, EFNA1, EPHB4, GAA, GPD2, HDAC3, HGS, HMGA1, HTT, ID2, IL1R1, KIF3B, LIMK1, LMNB2, MAP3K3, MAPK1, MAX, MLLT1, MMP11, MTA2, MTDH, NR1H2, NRAS, PCBP4, PCM1, PDK1, PHF5A, PIK3R3, POLD3, PPP1CC, RAPGEF1, RASSF1, RELA, RELB, RFC1, RTN4, RXRB, SS18, TFEB, TOMM40, TRIM27, USF2, VASP, VCP

Column: pone.0082699.s005.xlsx-Sheet1-Gene
Caption: which 111 SNVs correspond to 98 genes that are involved in cancer-associated pathways (see **File S1**)  All candidates from RNAsnp analysis. Excel table listing 472 SNVs in 408 genes.(XLSX)  Click here for additional data file
Genes (404): A2M, AACS, ABHD10, ABHD4, ABL2, ACOX1, ACP5, ACTR10, ADAMTS1, ADISSP, AEN, AGPAT3, AKAP10, ALS2, AOC3, AP1S3, ARGLU1, ARHGEF12, ARHGEF17, ARIH2, ARL1, ATG13, ATP11B, ATP2B4, ATP6V1H, ATP9A, B4GALT1, B4GALT2, B4GALT5, BATF, BCL2L13, BCL2L2, BECN1, BNIP3L, BRF1, BSDC1, BTBD2, C11orf58, C1orf141, C5orf24, CAB39, CALM1, CAMSAP1, CAPZA1, CARHSP1, CASP2, CASTOR1, CBX5, CCDC86, CCND2, CCND3, CDC42, CDC42EP3, CDK2AP2, CDKN1C, CDV3, CHCHD4, CHLSN, CHURC1, CIC, CITED2, CLPTM1, CMIP, COA1, COP1, COQ8A, CPSF4, CREB1, CREB3L1, CRTC2, CRY2, CSNK1A1, CSRP2, CTDNEP1, CTNNB1, CTNNBIP1, CTSB, CTSF, CUX1, DAPK1, DAPK3, DCAF7, DCBLD2, DCP2, DDX42, DDX5, DENND4B, DGCR6L, DHCR24, DIAPH1, DIPK2A, DNAJB2, DNM2, DNMT3A, DUSP14, DUSP6, DVL1, DVL3, DYNLL2, ECSCR, EEIG1, EFNA1, EIF4E3, ELF2, ELL2, EPB41L5, EPC1, EPHB4, EPN2, ERP29, ETF1, FAF1, FAM114A2, FARP1, FBLN5, FBXO28, FBXO3, FHIP2B, FIZ1, FKBP10, FKBP15, FMNL3, FNBP1L, FSCN1, FSTL1, FTH1, GAA, GAK, GANAB, GAPDH, GATAD1, GATAD2B, GIT1, GLMP, GMEB2, GNAI3, GNPNAT1, GOLT1B, GPAT4, GPC1, GPD2, GPS1, GPX3, GSR, GTF2I, H6PD, HDAC11, HDAC3, HDHD2, HDLBP, HEBP2, HGS, HIPK1, HMGA1, HMGXB3, HNRNPAB, HOOK1, HSPB8, HTT, ID2, IL1R1, INTS14, INTS3, IP6K1, IST1, IVD, JPT1, KANSL1L, KCTD20, KHNYN, KIAA0232, KIF13B, KIF3B, KITLG, LARS2, LEMD2, LFNG, LIMK1, LMBR1L, LMNB2, LMO3, LPCAT3, LRBA, LRIG1, LRRC57, LRRFIP2, LSM10, LUC7L3, MAFG, MAP3K3, MAPK1, MAPK14, MARCHF7, MARK2, MAX, MBNL1, MED29, MEF2A, MGA, MGAT4A, MIER2, MLEC, MLLT1, MMP11, MOB1A, MRPL51, MRPS16, MRPS5, MTA2, MTDH, MTSS2, MTUS1, MUL1, MXD1, MXD4, MYDGF, NADK2, NARF, NBR1, NCOA1, NECTIN2, NFKBIE, NHSL3, NIBAN1, NIPA2, NKIRAS2, NOL4L, NR1H2, NRAS, NSF, NUAK1, NUCB1, NUP133, NXT1, ORMDL1, ORMDL3, PACS2, PAICS, PAN3, PAPOLA, PATL1, PCBP4, PCM1, PCTP, PDAP1, PDCD11, PDE4D, PDK1, PDK4, PERP, PHC2, PHC3, PHF20, PHF5A, PHLDA3, PHLDB1, PI4K2B, PI4KB, PIGC, PIK3R3, PISD, PLEC, PLOD3, POLD3, PPIA, PPM1A, PPP1CC, PPP1R16A, PPP1R18, PPP2R5A, PRELID1, PRELP, PRKAB1, PRPF19, PYGB, QTMAN, R3HDM4, RAB12, RAB13, RAB15, RAB29, RAB35, RALGAPB, RAPGEF1, RASSF1, RBFOX2, RCC2, RCE1, RCOR3, RELA, RELB, RFC1, RIPK4, RNF11, RNF135, RNF44, RNPEP, ROBO4, RPL30, RTN4, RTRAF, RUNDC1, RXRB, S100A16, SAMD11, SARAF, SCP2, SCRN1, SEC61G, SEMA3F, SEPHS2, SERBP1, SERPINE2, SERTAD3, SFXN1, SGMS2, SGSH, SGSM2, SH3BGRL2, SH3PXD2A, SHISA5, SKI, SLC22A5, SLC29A1, SLC31A1, SLC33A1, SLC35B2, SLC39A10, SLC39A13, SLC39A14, SLC39A9, SLC43A2, SLC4A2, SLC5A3, SLC66A2, SLC71A2, SLC7A6, SMARCC1, SMYD5, SNF8, SNX17, SNX33, SORBS3, SPIN1, SPINDOC, SRF, SRP54, SS18, SS18L2, SSR2, ST6GALNAC4, STIM1, STIMATE, STK25, STK4, STT3A, SULF2, SUN2, SUPT6H, TADA2B, TBC1D4, TCAIM, TEX261, TFEB, TFG, TIA1, TIPRL, TMBIM1, TMEM127, TMEM183A, TMEM192, TMEM268, TMEM50B, TMEM63B, TMSB10, TMT1A, TNRC18, TNS1, TOB2, TOMM40, TRIM27, TRPC4AP, TSEN34, TSTD2, UBE2Z, USF2, USF3, VASP, VCP, VIPAS39, VPS37C, WBP1L, WDR55, WNK1, XTBD1, XXYLT1, YKT6, YTHDC1, ZDHHC18, ZFPL1, ZNF395, ZNF664, ZNF740, ZRANB1

Column: pone.0082699.s007.xlsx-tableS2-Gene
Caption: possible structure-stabilizing haplotypes; whereas the other 12 pairs have shown significant structural changes (see **File S3**)  RNAsnp predicted effect of SNPs in LD with disruptive SNVs. (XLSX)  Click here for additional data file
Genes (14): CARHSP1, CHURC1, DAPK3, FARP1, FSTL1, HTT, MAX, PAN3, PRELP, SCRN1, SLC35B2, SRP54, TMEM50B, USF2
